Gene lists read by software from the paper's tables and supplementary files (Rummagene). Names were converted to human gene symbols, whatever the organism studied; row order is not kept.

Genes (10): KRT7, FOXA2, SOX9, KRT19, HNF4A, NANOG, TBX3, SOX17, GATA4, AFP
Column: v1.xml-Table_2-Target_antigen

Paper: PMC5467722
